Gene lists read by software from the paper's tables and supplementary files (Rummagene). Names were converted to human gene symbols, whatever the organism studied; row order is not kept.

Genes (12): APOC3, APOL1, BCL11A, CFH, GPR75, HSD17B13, IL1R1, IL23R, LPA, PNPLA3, TREM2, TYK2
Column: v1.xml-Table_1-Target

Paper: PMC12816132
